Paper: PMC10944957
Gene lists read by software from the paper's tables and supplementary files (Rummagene). Names were converted to human gene symbols, whatever the organism studied; row order is not kept.

Column: fonc-14-1362247.nxml-Table_1-Ligand_name
Genes (25): AMH BMP10 BMP15 BMP3 BMP4 BMP5 BMP6 BMP7 BMP8A BMP8B CERS1 GDF10 GDF11 GDF15 GDF2 GDF3 GDF5 GDF6 GDF7 GDF9 INHBB LEFTY1 MSTN TGFB2 TGFB3

Column: fonc-14-1362247.nxml-Table_1-Associated_gene
Genes (10): AMH BMP2 GDF1 GDF11 GDF15 GDF5 GDF6 INHBA LEFTY2 TGFB1
